Paper: PMC11318338
Source: Rummagene, which extracts columns of genes from supplementary tables. Genes are given as human symbols even where the study used another organism, and not in the table's order.

Column: MCO2-5-e684-s003.xlsx-SignificantDEgenes-ENSG
Genes (1496): A2M, A4GALT, ABAT, ABCA10, ABCA2, ABCA6, ABCB4, ABCB7, ABCC1, ABHD2, ABTB1, ABTB3, ACADM, ACD, ACE, ACE2, ACOX1, ACOX2, ACP3, ACSL6, ACYP2, ADA, ADAM10, ADAM11, ADAM19, ADAM23, ADAMTS10, ADAMTS7, ADAMTSL4, ADAMTSL5, ADAP1, ADCY9, ADD3, ADGRB2, ADGRF1, ADGRG5, ADGRG6, ADGRL1, ADGRV1, ADRM1, ADSS1, AEBP1, AEN, AFDN, AGAP2, AGMO, AGRN, AHCYL1, AHCYL2, AHNAK2, AIDA, AIF1L, AIM2, AIMP2, AK4, AK6, AKAP12, AKAP5, ALAD, ALCAM, ALDH1A3, ALDOC, ALK, ALKBH1, ALS2CL, ALX4, AMIGO1, AMPH, ANAPC13, ANGPTL4, ANKRD17, ANKRD34A, ANKRD63, ANKS6, ANO3, ANO4, ANO8, AP3S1, APBB2, APH1B, APLN, APOE, APP, ARHGAP26, ARHGAP29, ARHGAP4, ARHGEF17, ARHGEF25, ARHGEF28, ARHGEF40, ARID4A, ARID5B, ARL1, ARL4C, ARL6IP6, ARMC6, ARPC4, ARSD, ARSG, ASAH2B, ASAP3, ATAD3B, ATG2B, ATG5, ATG9B, ATL3, ATOH1, ATP10A, ATP1B2, ATP2B4, ATP6V1B1, ATP6V1G1, ATP7B, ATP8A1, ATP8A2, ATP8B2, ATP8B3, ATP9A, AURKAIP1, AVIL, AVPR2, AZGP1, B3GALT5, B3GNT7, B4GALNT3, B4GAT1, BAALC, BACH1, BAD, BAX, BBS9, BCAM, BCAR3, BCKDHA, BCL6, BCORL1, BEND4, BEND7, BHLHE40, BIRC6, BMF, BMP6, BMPR1B, BMX, BNIP3, BNIP3L, BOD1, BOLA2B, BOLA3, BPHL, BPIFB1, BRF2, BRINP2, BRSK2, BRWD3, BSCL2, BTBD10, BYSL, C12orf43, C14orf132, C15orf61, C1GALT1, C1QTNF1, C1QTNF12, C1RL, C1orf115, C1orf122, C1orf198, C1orf52, C20orf96, C2CD4D, C3, C5orf24, C6orf120, C6orf89, CA9, CACNA1D, CACNB1, CACNB3, CACNG6, CAMK2B, CAMKK1, CAMP, CAP2, CAPN5, CARMIL1, CARMIL3, CASP3, CASTOR2, CASZ1, CAV1, CAV2, CBL, CBLN3, CCDC102B, CCDC167, CCDC22, CCDC69, CCDC80, CCDC86, CCDC97, CCNQ, CCSER1, CD2BP2, CD82, CDC42BPG, CDC42EP1, CDC42EP2, CDC42EP5, CDH19, CDH24, CDK18, CDK7, CDKL5, CDON, CEBPA, CEBPD, CECR2, CELSR2, CEMIP2, CEND1, CENPV, CEP295NL, CEP89, CERCAM, CERKL, CERS1, CERS4, CERT1, CFI, CFLAR, CHD3, CHD5, CHGB, CHLSN, CHORDC1, CHRM3, CHRNA6, CHST11, CHST6, CILP2, CIMAP1D, CISD1, CKB, CLDN1, CLDN12, CLDN15, CLIC4, CLMB, CLMN, CLU, CNN2, CNTN1, CNTN3, CNTNAP1, COBL, COG5, COL12A1, COL13A1, COL15A1, COL18A1, COL1A1, COL4A4, COL5A2, COL8A1, COL8A2, COMMD8, COQ5, CORIN, CORO2A, CORO2B, CORO7-PAM16, COX16, COX17, CPAMD8, CPE, CPEB3, CPM, CPN1, CPS1, CPVL, CRACD, CRAT, CREBRF, CRLF1, CRYL1, CSAG3, CSF2RA, CSPG4, CSTF3, CT45A2, CTNNBL1, CTSH, CTSK, CTSV, CTU1, CXADR, CYB5R3, CYP2E1, CYTH3, DAB2, DAPK2, DAZAP2, DBNDD1, DCAF4, DCHS1, DCLK1, DCN, DCP2, DCT, DCUN1D5, DDAH1, DDIT3, DDRGK1, DDX10, DDX46, DENND1B, DENND5A, DENR, DEPP1, DESI2, DGAT1, DGKG, DGKI, DHCR7, DHRS2, DHRS3, DHX34, DIPK1A, DIPK1B, DIRAS3, DISC1, DKK3, DLG4, DLGAP1, DLL3, DLL4, DLX2, DLX4, DLX6, DMKN, DMXL2, DNAAF10, DNAAF9, DNAH9, DNAJA1, DNAJC18, DNAJC7, DOCK6, DOCK9, DOHH, DOK5, DOP1B, DORIP1, DPF1, DPP4, DPPA2, DPY19L3, DPYD, DSC2, DSP, DST, DUSP16, DUSP2, DUSP8, DVL3, DYSF, E2F1, EBI3, EBNA1BP2, EDIL3, EEF1A2, EEF1D, EEF2K, EFCAB11, EFCAB13, EFEMP1, EFEMP2, EFHD1, EFNA1, EFNA3, EFNB3, EGR2, EHD2, EID3, EIF3J, EIF4E3, ELOVL1, EMID1, EMP2, ENO2, ENPP2, EPB41L1, EPG5, EPHA4, EPHA7, EPS8L2, ERC1, ERCC2, ERGIC2, ERI1, ESPN, ESS2, ETNK2, ETV6, EXOC4, EXOSC3, EXTL1, F11R, F2RL1, FAABTP, FADS3, FAHD1, FAIM2, FAM117B, FAM124A, FAM131B, FAM161B, FAM171A2, FAM174C, FAM177A1, FAM20A, FAM20C, FAM222B, FAP, FAS, FASN, FBLN5, FBXO2, FBXO44, FBXO6, FCGR2A, FCGR2B, FCHO1, FDX2, FGD4, FGF1, FGF11, FGF5, FGFR3, FGFR4, FGFRL1, FHDC1, FJX1, FKRP, FLT1, FOXD3, FOXO1, FOXP3, FRAS1, FSIP2, FSTL3, FUOM, FXYD3, FXYD6, FYCO1, FZD8, GAA, GABBR1, GABPB2, GABRA3, GABRB3, GADD45A, GADD45GIP1, GAGE12B, GALNT12, GALNT14, GALNT6, GAP43, GAR1, GBP2, GBX2, GCAT, GCLM, GCNT1, GCNT2, GDAP1, GDPGP1, GET1, GFPT1, GFPT2, GGT7, GID4, GINM1, GIPR, GJA5, GJB1, GLB1, GLI1, GLOD4, GLRX2, GMIP, GMNN, GNAZ, GNB1L, GNE, GNG11, GNG4, GNG7, GNPTAB, GOLGA7B, GOLGA8K, GORASP2, GPAT3, GPATCH1, GPATCH3, GPC2, GPC5, GPC6, GPM6B, GPNMB, GPR155, GPR158, GPR161, GPR162, GPR176, GPRIN3, GRAMD2B, GRAP2, GREB1, GRIA2, GRID1, GRIN2C, GRIN3A, GSE1, GSN, GTF2E2, GTF2H5, GTF3C6, GYS1, HAPLN1, HAS2, HBP1, HEATR5A, HES4, HES6, HGF, HIBADH, HIC2, HID1, HIF1A, HINFP, HIP1, HIP1R, HIPK3, HIVEP2, HMBOX1, HMCN1, HMGA2, HMGN1, HNRNPA1L2, HNRNPC, HOXA11, HOXA13, HOXB9, HOXC12, HOXD11, HPCAL4, HPN, HS6ST3, HSD17B1, HSPA12A, HSPA1A, HSPA1B, HSPA1L, HSPBP1, HSPG2, HTATIP2, HTRA1, HYKK, ICAM1, ICAM3, ID4, IDH3B, IER3IP1, IER5, IFI44, IFIT1, IFITM1, IFITM2, IFT57, IGF1R, IL17RE, IL1B, IL1RAP, IL27RA, IL32, IL6R, IL6ST, INIP, IQCJ-SCHIP1, IQSEC1, IRF9, IRS4, ISLR, ISY1, ISYNA1, ITGA10, ITGA3, ITGA4, ITGA7, ITGAX, ITGB2, ITGB3, ITGB4, ITGB8, ITIH6, ITM2C, ITPK1, ITPKA, ITPKC, ITPR2, ITPR3, JAK1, JAK3, JARID2, JAZF1, JMJD1C, JUN, JUP, KAT2B, KAZN, KCNB1, KCNH3, KCNH5, KCNJ10, KCNK6, KCNMB4, KCNN1, KCNN3, KCTD12, KCTD2, KCTD5, KIAA0040, KIAA1328, KIAA1755, KLF15, KLF3, KLF9, KLHDC10, KLHL13, KLHL17, KLHL2, KLHL24, KLHL29, KLHL36, KLHL5, KMT2E, KREMEN1, KREMEN2, KRT15, KRT32, L1CAM, LAD1, LAMA1, LAMA2, LAMA4, LAMA5, LAMB1, LAMP2, LAMP3, LARP1B, LDB2, LEMD1, LENG1, LGALSL, LGI4, LGR4, LHX1, LHX9, LIMA1, LIPC, LITAF, LLGL2, LMAN2L, LMTK1, LOXL2, LOXL4, LPAR1, LPCAT3, LPIN2, LPP, LRFN1, LRIG3, LRP1, LRP4, LRRC28, LRRC3, LRRC49, LRRC4B, LRRC8B, LRRC8C, LRRC8E, LRRIQ1, LRRK2, LSM6, LSM7, LTBP2, LTO1, LYAR, LYPD3, LYSMD1, LYST, LZTS1, LZTS3, MAFA, MAGIX, MAGOH, MAGOHB, MAML2, MAN1A1, MAN1C1, MAN2A2, MAOA, MAOB, MAP1A, MAP3K21, MAP3K6, MAP4, MARCHF2, MARCHF6, MARCHF9, MARF1, MARK1, MAST1, MBNL2, MCAM, MCOLN3, MCRIP1, MCTP1, MDGA2, MED10, MED12, MED12L, MED18, MED19, MED20, MED21, MED26, MED30, MED6, MEGF10, MEGF11, MEGF8, MESD, MFGE8, MFSD6, MGAM2, MGAT3, MICALL2, MICU3, MID2, MIMS2, MITF, MIX23, MLPH, MLX, MLXIPL, MMD, MMP1, MMP14, MMP17, MMP23B, MMP8, MOB1A, MOB3B, MOXD1, MPP4, MPPE1, MRAP2, MRAS, MRC2, MRGBP, MRM1, MRPL1, MRPL11, MRPL2, MRPL24, MRPL36, MRPL42, MRPL46, MRPL9, MRPS18B, MRPS18C, MRPS7, MSC, MSI1, MSI2, MSLN, MT1X, MTA3, MTAP, MTARC2, MTHFD1L, MTOR, MTPN, MUC12, MXI1, MYC, MYCL, MYD88, MYEF2, MYO15B, MYRF, N4BP2L1, NAALAD2, NAB1, NANOS1, NANOS3, NAPEPLD, NATD1, NAV1, NBPF1, NCOA1, NCOR2, NCSTN, NDUFAF4, NDUFAF8, NDUFB3, NEK6, NES, NFATC2, NFATC4, NHSL3, NIM1K, NINJ1, NIPA1, NIPAL1, NIPAL4, NKAIN4, NKD1, NKIRAS1, NKX1-2, NKX2-1, NLRP11, NME6, NMU, NNMT, NOL4L, NOTCH2, NOTCH4, NOXA1, NPAS1, NPHP3, NPIPA8, NPM3, NPR1, NPR2, NPTX2, NRBP2, NRCAM, NRN1, NRP1, NSMCE3, NT5C1A, NTHL1, NUDC, NUDT1, NUDT2, NUP210, NUP58, NXN, NYNRIN, OAS2, OBSCN, OBSL1, ODC1, OGFRL1, OGT, OLIG1, OPLAH, OSMR, OSR2, P2RX7, P3H2, PAFAH1B3, PAG1, PAK4, PALM, PAM16, PAQR5, PARP9, PCDH1, PCDH10, PCDH20, PCDHA12, PCDHA5, PCDHAC2, PCDHB1, PCDHB11, PCDHB12, PCDHB16, PCDHB7, PCDHB8, PCDHGA7, PCDHGA9, PCDHGC5, PCID2, PCNX4, PCSK6, PCYOX1, PCYT1B, PDCD10, PDCD5, PDCL3, PDE2A, PDE3A, PDE4A, PDE4D, PDE8B, PDIA4, PDK1, PDK3, PDK4, PDLIM1, PDXDC1, PDZD7, PEAK1, PELI1, PELI2, PERP, PEX12, PFKFB4, PGBD2, PGD, PGGHG, PGM2L1, PHETA1, PHF5A, PIANP, PIAS4, PIEZO1, PIGZ, PIK3AP1, PIK3C2A, PIK3C2B, PIK3IP1, PIK3R3, PINX1, PIP4K2A, PIP4P1, PKD2, PKNOX2, PKP2, PLA2R1, PLAC9, PLAGL2, PLBD2, PLCD3, PLCG2, PLCL1, PLEKHA2, PLEKHA3, PLEKHG2, PLEKHG4, PLEKHH2, PLEKHH3, PLEKHS1, PLGRKT, PLP1, PLSCR3, PLSCR4, PLTP, PLXNA2, PLXNA3, PLXNB1, PLXNB3, PMAIP1, PNCK, PNMA1, PNMA2, POC5, PODXL, POGLUT2, POLE4, POLR3F, POLR3G, POMZP3, POP4, PPARA, PPARG, PPDPF, PPEF1, PPFIA4, PPID, PPM1H, PPME1, PPP2R2B, PPP2R2C, PPP2R3A, PRAF2, PRELID3A, PRELID3B, PRELP, PRICKLE2, PRKAA2, PRKAG2, PRKCQ, PRKCZ, PRKG1, PRRG4, PRSS12, PRSS16, PRSS33, PSD3, PSMC2, PSMC3IP, PSMD10, PTAFR, PTGFRN, PTGS1, PTN, PTP4A3, PTPMT1, PTPN13, PTPN23, PTPRCAP, PTPRM, PTPRO, PTPRS, PTPRU, PTPRZ1, PTS, PXYLP1, PYGM, PYROXD2, QDPR, QPRT, RAB17, RAB27A, RAB31, RAB3B, RAB3D, RAB8B, RABEPK, RABL2A, RABL2B, RAD51C, RALGAPA2, RALGDS, RALGPS2, RALY, RAP1GDS1, RAP2B, RAPGEF4, RAPGEFL1, RARA, RASA3, RASA4B, RASGEF1C, RASGRP1, RASL10A, RASL12, RASSF4, RAVER2, RBM14-RBM4, RBM42, RBM47, RBMS2, RBMS3, RC3H2, RDH10, RECK, REEP3, RETREG1, REX1BD, REXO1, REXO4, RFX7, RGL3, RGMA, RGR, RGS16, RGS2, RGS9, RHBDF1, RHOC, RHOQ, RIMKLA, RIMS3, RIN1, RIPK4, RIPOR1, RND1, RNF11, RNF150, RNF167, RNF185, RNF213, RNPEPL1, ROGDI, RORB, RPA3, RPP21, RPS6KA2, RPS6KA3, RREB1, RRP15, RRS1, RSPH3, RTL8B, RTL8C, RTN2, RUNX1T1, RUNX2, RXRG, RYR3, S100A1, S100A11, S1PR1, S1PR5, SALL1, SALL2, SALL4, SAMD12, SAMD8, SAR1A, SATB1, SAXO3, SCARB1, SCART1, SCD, SCN1B, SDC3, SDC4, SEC14L2, SEC24A, SELENOW, SEM1, SEMA3B, SEMA4G, SEMA6B, SEMA7A, SENP3, SEPTIN3, SERF1A, SERF1B, SERPINA1, SERPINA3, SERPINE1, SESN3, SESTD1, SETD9, SF3B4, SFRP1, SGSH, SH3BP5, SHANK3, SHC2, SHF, SHLD1, SIPA1, SIPA1L2, SIRT6, SIX4, SKIC3, SLC12A7, SLC13A5, SLC14A1, SLC15A3, SLC16A2, SLC16A6, SLC1A3, SLC1A5, SLC22A17, SLC23A2, SLC25A22, SLC25A23, SLC25A4, SLC26A6, SLC27A1, SLC29A2, SLC29A4, SLC2A10, SLC2A12, SLC30A3, SLC38A3, SLC43A1, SLC44A2, SLC44A5, SLC45A2, SLC49A4, SLC4A11, SLC4A7, SLC5A12, SLC60A2, SLC67A1, SLC6A14, SLC6A9, SLC8B1, SLC9A8, SLFN5, SLIRP, SLIT2, SLITRK2, SLITRK4, SLITRK5, SLITRK6, SMAD3, SMAD7, SMAGP, SMARCA1, SMARCC2, SMCO4, SMIM14, SMNDC1, SMTNL1, SMURF2, SMYD5, SNAP25, SNAP91, SNED1, SNRNP27, SNRPB2, SNRPC, SNTA1, SNTB1, SNX24, SNX33, SNX9, SOD3, SORT1, SOWAHA, SOX15, SOX5, SOX6, SPATA33, SPEG, SPG11, SPHK1, SPHK2, SPINT1, SPON2, SPRY1, SPRYD3, SRCIN1, SREBF2, SRRM3, SS18L2, SSC5D, SSH1, SSH3, ST20-MTHFS, ST6GAL1, ST8SIA4, STAC2, STARD13, STARD4, STARD5, STAT3, STAU2, STBD1, STIM1, STING1, STK24, STK4, STOML1, STON1, STON2, STOX2, STRA6, STRADB, STRIP2, STX1A, SUCLG1, SULT1A1, SULT1B1, SURF2, SUSD2, SV2C, SWI5, SWSAP1, SYNC, SYNGAP1, SYNGR1, SYNPO, SYPL2, SYT3, TAB3, TAC1, TAF12, TAMALIN, TAMM41, TANC1, TANC2, TANGO2, TAPBP, TAS2R19, TBC1D14, TBC1D9, TBL1X, TBPL1, TCEAL9, TCF7, TCF7L1, TCF7L2, TCIRG1, TCN1, TCP11L2, TDG, TEAD2, TEFM, TENM1, TENT5C, TF, TFAP2B, TGM2, THBS3, THEM6, THSD4, TIMM17B, TIMM22, TIMP2, TLCD4, TLCD4-RWDD3, TLE2, TLNRD1, TLR1, TMA16, TMC6, TMED7-TICAM2, TMEM130, TMEM143, TMEM144, TMEM179, TMEM184C, TMEM200B, TMEM229B, TMEM25, TMEM250, TMEM255A, TMEM256, TMEM47, TMEM59L, TMEM63A, TMEM63B, TMEM64, TMEM65, TMEM74B, TMEM87B, TMPRSS15, TMPRSS5, TMSB10, TMSB4X, TMT1A, TMTC3, TNFAIP1, TNFAIP2, TNFRSF21, TNFRSF9, TNIK, TNKS2, TNNT1, TNS2, TOM1L1, TOM1L2, TOR2A, TOR3A, TOR4A, TOX2, TP53, TP53I11, TPCN1, TPCN2, TPD52L1, TPRKB, TPRN, TPST2, TRAF5, TRANK1, TRAPPC9, TREM1, TRIM2, TRIM46, TRIM51, TRIM66, TRIM7, TRIM9, TRIQK, TRMT1, TRPM3, TRPM8, TRPV4, TSHZ1, TSPAN11, TSPAN5, TSR2, TSSC4, TTC7A, TTC9, TTYH2, TUBA4A, TUBB3, TUBB4A, TUBG2, TUT1, TVP23A, TWIST2, TXNDC16, TXNIP, TXNL1, TXNL4B, TYRO3, UACA, UBA7, UBE2V2, UBXN11, UFD1, UFSP1, UGCG, UGP2, UGT2B7, UNG, UNKL, UPK3B, USO1, USP2, USP22, USP34, USP43, USP53, UTRN, UXT, VANGL2, VCL, VCX3A, VIT, VLDLR, VPS13C, VPS33A, VPS37D, VSIG10, VSIR, VWA1, VWF, WASL, WDR91, WHRN, WIPI1, WNK2, WNT8B, WWP1, WWTR1, XAF1, XAGE1A, XAGE1B, XDH, XPR1, YPEL2, YPEL4, YPEL5, YRDC, ZBTB22, ZBTB25, ZBTB41, ZC3H6, ZCCHC10, ZCCHC24, ZCRB1, ZCWPW1, ZDHHC13, ZDHHC14, ZDHHC2, ZDHHC20, ZDHHC8, ZEB2, ZFAND1, ZFP36L1, ZFPM2, ZGLP1, ZKSCAN1, ZKSCAN8, ZMAT5, ZMYM2, ZNF23, ZNF273, ZNF337, ZNF362, ZNF414, ZNF425, ZNF467, ZNF469, ZNF511, ZNF512B, ZNF565, ZNF605, ZNF668, ZNF697, ZNF704, ZNG1A, ZNG1B, ZNG1C, ZNG1F, ZRSR2, ZSCAN5A, ZSWIM4

Column: MCO2-5-e684-s003.xlsx-SignificantDEgenes-GeneName
Genes (1500): A2M, A4GALT, ABAT, ABCA10, ABCA2, ABCA6, ABCB4, ABCB7, ABCC1, ABHD2, ABTB1, ABTB3, ACADM, ACD, ACE, ACE2, ACOX1, ACOX2, ACP3, ACSL6, ACYP2, ADA, ADAM10, ADAM11, ADAM19, ADAM23, ADAMTS10, ADAMTS7, ADAMTSL4, ADAMTSL5, ADAP1, ADCY9, ADD3, ADGRB2, ADGRF1, ADGRG5, ADGRG6, ADGRL1, ADGRV1, ADRM1, ADSS1, AEBP1, AEN, AFDN, AGAP2, AGMO, AGRN, AHCYL1, AHCYL2, AHNAK2, AIDA, AIF1L, AIM2, AIMP2, AK4, AK6, AKAP12, AKAP5, ALAD, ALCAM, ALDH1A3, ALDOC, ALK, ALKBH1, ALS2CL, ALX4, AMIGO1, AMPH, ANAPC13, ANGPTL4, ANKRD17, ANKRD34A, ANKRD63, ANKS6, ANO3, ANO4, ANO8, AP3S1, APBB2, APH1B, APLN, APOE, APP, ARHGAP26, ARHGAP29, ARHGAP4, ARHGEF17, ARHGEF25, ARHGEF28, ARHGEF40, ARID4A, ARID5B, ARL1, ARL4C, ARL6IP6, ARMC6, ARPC4, ARSD, ARSG, ASAH2B, ASAP3, ATAD3B, ATG2B, ATG5, ATG9B, ATL3, ATOH1, ATP10A, ATP1B2, ATP2B4, ATP6V1B1, ATP6V1G1, ATP7B, ATP8A1, ATP8A2, ATP8B2, ATP8B3, ATP9A, AURKAIP1, AVIL, AVPR2, AZGP1, B3GALT5, B3GNT7, B4GALNT3, B4GAT1, BAALC, BACH1, BAD, BAX, BBS9, BCAM, BCAR3, BCKDHA, BCL6, BCORL1, BEND4, BEND7, BHLHE40, BIRC6, BMF, BMP6, BMPR1B, BMX, BNIP3, BNIP3L, BOD1, BOLA2B, BOLA3, BORCS8-MEF2B, BPHL, BPIFB1, BRF2, BRINP2, BRSK2, BRWD3, BSCL2, BTBD10, BYSL, C12orf43, C14orf132, C15orf61, C1GALT1, C1QTNF1, C1QTNF12, C1RL, C1orf115, C1orf122, C1orf198, C1orf52, C20orf96, C2CD4D, C3, C5orf24, C6orf120, C6orf89, CA9, CACNA1D, CACNB1, CACNB3, CACNG6, CAMK2B, CAMKK1, CAMP, CAP2, CAPN5, CARMIL1, CARMIL3, CASP3, CASTOR2, CASZ1, CAV1, CAV2, CBL, CBLN3, CCDC102B, CCDC167, CCDC22, CCDC69, CCDC80, CCDC86, CCDC97, CCNQ, CCSER1, CD2BP2, CD82, CDC42BPG, CDC42EP1, CDC42EP2, CDC42EP5, CDH19, CDH24, CDK18, CDK7, CDKL5, CDON, CEBPA, CEBPD, CECR2, CELSR2, CEMIP2, CEND1, CENPV, CEP295NL, CEP89, CERCAM, CERKL, CERS1, CERS4, CERT1, CFI, CFLAR, CHD3, CHD5, CHGB, CHLSN, CHORDC1, CHRM3, CHRNA6, CHST11, CHST6, CILP2, CIMAP1D, CISD1, CKB, CLDN1, CLDN12, CLDN15, CLIC4, CLMB, CLMN, CLU, CNN2, CNTN1, CNTN3, CNTNAP1, COBL, COG5, COL12A1, COL13A1, COL15A1, COL18A1, COL1A1, COL4A4, COL5A2, COL8A1, COL8A2, COMMD8, COQ5, CORIN, CORO2A, CORO2B, CORO7-PAM16, COX16, COX17, CPAMD8, CPE, CPEB3, CPM, CPN1, CPS1, CPVL, CRACD, CRAT, CREBRF, CRLF1, CRYL1, CSAG3, CSF2RA, CSPG4, CSTF3, CT45A2, CTNNBL1, CTSH, CTSK, CTSV, CTU1, CXADR, CYB5R3, CYP2E1, CYTH3, DAB2, DAPK2, DAZAP2, DBNDD1, DCAF4, DCHS1, DCLK1, DCN, DCP2, DCT, DCUN1D5, DDAH1, DDIT3, DDRGK1, DDX10, DDX46, DENND1B, DENND5A, DENR, DEPP1, DESI2, DGAT1, DGKG, DGKI, DHCR7, DHRS2, DHRS3, DHX34, DIPK1A, DIPK1B, DIRAS3, DISC1, DKK3, DLG4, DLGAP1, DLL3, DLL4, DLX2, DLX4, DLX6, DMKN, DMXL2, DNAAF10, DNAAF9, DNAH9, DNAJA1, DNAJC18, DNAJC7, DOCK6, DOCK9, DOHH, DOK5, DOP1B, DORIP1, DPF1, DPP4, DPPA2, DPY19L3, DPYD, DSC2, DSP, DST, DUSP16, DUSP2, DUSP8, DVL3, DYSF, E2F1, EBI3, EBNA1BP2, EDIL3, EEF1A2, EEF1D, EEF2K, EFCAB11, EFCAB13, EFEMP1, EFEMP2, EFHD1, EFNA1, EFNA3, EFNB3, EGR2, EHD2, EID3, EIF3J, EIF4E3, ELOVL1, EMID1, EMP2, ENO2, ENPP2, EPB41L1, EPG5, EPHA4, EPHA7, EPS8L2, ERC1, ERCC2, ERGIC2, ERI1, ESPN, ESS2, ETNK2, ETV6, EXOC4, EXOSC3, EXTL1, F11R, F2RL1, FAABTP, FADS3, FAHD1, FAIM2, FAM117B, FAM124A, FAM131B, FAM161B, FAM171A2, FAM174C, FAM177A1, FAM20A, FAM20C, FAM222B, FAP, FAS, FASN, FBLN5, FBXO2, FBXO44, FBXO6, FCGR2A, FCGR2B, FCHO1, FDX2, FGD4, FGF1, FGF11, FGF5, FGFR3, FGFR4, FGFRL1, FHDC1, FJX1, FKRP, FLT1, FOXD3, FOXO1, FOXP3, FRAS1, FSIP2, FSTL3, FUOM, FXYD3, FXYD6, FYCO1, FZD8, GAA, GABBR1, GABPB2, GABRA3, GABRB3, GADD45A, GADD45GIP1, GAGE12B, GALNT12, GALNT14, GALNT6, GAP43, GAR1, GBP2, GBX2, GCAT, GCLM, GCNT1, GCNT2, GDAP1, GDF1, GDPGP1, GET1, GFPT1, GFPT2, GGT7, GID4, GINM1, GIPR, GJA5, GJB1, GLB1, GLI1, GLOD4, GLRX2, GMIP, GMNN, GNAZ, GNB1L, GNE, GNG11, GNG4, GNG7, GNPTAB, GOLGA7B, GOLGA8K, GORASP2, GPAT3, GPATCH1, GPATCH3, GPC2, GPC5, GPC6, GPM6B, GPNMB, GPR155, GPR158, GPR161, GPR162, GPR176, GPRIN3, GRAMD2B, GRAP2, GREB1, GRIA2, GRID1, GRIN2C, GRIN3A, GSE1, GSN, GTF2E2, GTF2H5, GTF3C6, GYS1, HAPLN1, HAS2, HBP1, HEATR5A, HES4, HES6, HGF, HIBADH, HIC2, HID1, HIF1A, HINFP, HIP1, HIP1R, HIPK3, HIVEP2, HMBOX1, HMCN1, HMGA2, HMGN1, HNRNPA1L2, HNRNPC, HOXA11, HOXA13, HOXB9, HOXC12, HOXD11, HPCAL4, HPN, HS6ST3, HSD17B1, HSPA12A, HSPA1A, HSPA1B, HSPA1L, HSPBP1, HSPG2, HTATIP2, HTRA1, HYKK, ICAM1, ICAM3, ID4, IDH3B, IER3IP1, IER5, IFI44, IFIT1, IFITM1, IFITM2, IFT57, IGF1R, IL17RE, IL1B, IL1RAP, IL27RA, IL32, IL6R, IL6ST, INIP, IQCJ-SCHIP1, IQSEC1, IRF9, IRS4, ISLR, ISY1, ISYNA1, ITGA10, ITGA3, ITGA4, ITGA7, ITGAX, ITGB2, ITGB3, ITGB4, ITGB8, ITIH6, ITM2C, ITPK1, ITPKA, ITPKC, ITPR2, ITPR3, JAK1, JAK3, JARID2, JAZF1, JMJD1C, JUN, JUP, KAT2B, KAZN, KCNB1, KCNH3, KCNH5, KCNJ10, KCNK6, KCNMB4, KCNN1, KCNN3, KCTD12, KCTD2, KCTD5, KIAA0040, KIAA1328, KIAA1755, KLF15, KLF3, KLF9, KLHDC10, KLHL13, KLHL17, KLHL2, KLHL24, KLHL29, KLHL36, KLHL5, KMT2E, KREMEN1, KREMEN2, KRT15, KRT32, L1CAM, LAD1, LAMA1, LAMA2, LAMA4, LAMA5, LAMB1, LAMP2, LAMP3, LARP1B, LDB2, LEMD1, LENG1, LGALSL, LGI4, LGR4, LHX1, LHX9, LIMA1, LIPC, LITAF, LLGL2, LMAN2L, LMF1, LMTK1, LOXL2, LOXL4, LPAR1, LPCAT3, LPIN2, LPP, LRFN1, LRIG3, LRP1, LRP4, LRRC28, LRRC3, LRRC49, LRRC4B, LRRC8B, LRRC8C, LRRC8E, LRRIQ1, LRRK2, LSM6, LSM7, LTBP2, LTO1, LYAR, LYPD3, LYSMD1, LYST, LZTS1, LZTS3, MAFA, MAGIX, MAGOH, MAGOHB, MAML2, MAN1A1, MAN1C1, MAN2A2, MAOA, MAOB, MAP1A, MAP3K21, MAP3K6, MAP4, MARCHF2, MARCHF6, MARCHF9, MARF1, MARK1, MAST1, MBNL2, MCAM, MCOLN3, MCRIP1, MCTP1, MDGA2, MED10, MED12, MED12L, MED18, MED19, MED20, MED21, MED26, MED30, MED6, MEF2B, MEGF10, MEGF11, MEGF8, MESD, MFGE8, MFSD6, MGAM2, MGAT3, MICALL2, MICU3, MID2, MIMS2, MITF, MIX23, MLPH, MLX, MLXIPL, MMD, MMP1, MMP14, MMP17, MMP23B, MMP8, MOB1A, MOB3B, MOXD1, MPP4, MPPE1, MRAP2, MRAS, MRC2, MRGBP, MRM1, MRPL1, MRPL11, MRPL2, MRPL24, MRPL36, MRPL42, MRPL46, MRPL9, MRPS18B, MRPS18C, MRPS7, MSC, MSI1, MSI2, MSLN, MT1X, MTA3, MTAP, MTARC2, MTCL3, MTHFD1L, MTOR, MTPN, MUC12, MXI1, MYC, MYCL, MYD88, MYEF2, MYO15B, MYRF, N4BP2L1, NAALAD2, NAB1, NANOS1, NANOS3, NAPEPLD, NATD1, NAV1, NBPF1, NCOA1, NCOR2, NCSTN, NDUFAF4, NDUFAF8, NDUFB3, NEK6, NES, NFATC2, NFATC4, NHSL3, NIM1K, NINJ1, NIPA1, NIPAL1, NIPAL4, NKAIN4, NKD1, NKIRAS1, NKX1-2, NKX2-1, NLRP11, NME6, NMU, NNMT, NOL4L, NOTCH2, NOTCH4, NOXA1, NPAS1, NPHP3, NPIPA8, NPM3, NPR1, NPR2, NPTX2, NRBP2, NRCAM, NRN1, NRP1, NSMCE3, NT5C1A, NTHL1, NUDC, NUDT1, NUDT2, NUP210, NUP58, NXN, NYNRIN, OAS2, OBSCN, OBSL1, ODC1, OGFRL1, OGT, OLIG1, OPLAH, OSMR, OSR2, P2RX7, P3H2, PAFAH1B3, PAG1, PAK4, PAK6, PALM, PAM16, PAQR5, PARP9, PCDH1, PCDH10, PCDH20, PCDHA12, PCDHA5, PCDHAC2, PCDHB1, PCDHB11, PCDHB12, PCDHB16, PCDHB7, PCDHB8, PCDHGA7, PCDHGA9, PCDHGC5, PCID2, PCNX4, PCSK6, PCYOX1, PCYT1B, PDCD10, PDCD5, PDCL3, PDE2A, PDE3A, PDE4A, PDE4D, PDE8B, PDIA4, PDK1, PDK3, PDK4, PDLIM1, PDXDC1, PDZD7, PEAK1, PELI1, PELI2, PERP, PEX12, PFKFB4, PGBD2, PGD, PGGHG, PGM2L1, PHETA1, PHF5A, PIANP, PIAS4, PIEZO1, PIGZ, PIK3AP1, PIK3C2A, PIK3C2B, PIK3IP1, PIK3R3, PINX1, PIP4K2A, PIP4P1, PKD2, PKNOX2, PKP2, PLA2R1, PLAC9, PLAGL2, PLBD2, PLCD3, PLCG2, PLCL1, PLEKHA2, PLEKHA3, PLEKHG2, PLEKHG4, PLEKHH2, PLEKHH3, PLEKHS1, PLGRKT, PLP1, PLSCR3, PLSCR4, PLTP, PLXNA2, PLXNA3, PLXNB1, PLXNB3, PMAIP1, PNCK, PNMA1, PNMA2, POC5, PODXL, POGLUT2, POLE4, POLR3F, POLR3G, POMZP3, POP4, PPARA, PPARG, PPDPF, PPEF1, PPFIA4, PPID, PPM1H, PPME1, PPP2R2B, PPP2R2C, PPP2R3A, PRAF2, PRELID3A, PRELID3B, PRELP, PRICKLE2, PRKAA2, PRKAG2, PRKCQ, PRKCZ, PRKG1, PRRG4, PRSS12, PRSS16, PRSS33, PSD3, PSMC2, PSMC3IP, PSMD10, PTAFR, PTGFRN, PTGS1, PTN, PTP4A3, PTPMT1, PTPN13, PTPN23, PTPRCAP, PTPRM, PTPRO, PTPRS, PTPRU, PTPRZ1, PTS, PXYLP1, PYGM, PYROXD2, QDPR, QPRT, RAB17, RAB27A, RAB31, RAB3B, RAB3D, RAB8B, RABEPK, RABL2A, RABL2B, RAD51C, RALGAPA2, RALGDS, RALGPS2, RALY, RAP1GDS1, RAP2B, RAPGEF4, RAPGEFL1, RARA, RASA3, RASA4B, RASGEF1C, RASGRP1, RASL10A, RASL12, RASSF4, RAVER2, RBM14-RBM4, RBM42, RBM47, RBMS2, RBMS3, RC3H2, RDH10, RECK, REEP3, RETREG1, REX1BD, REXO1, REXO4, RFX7, RGL3, RGMA, RGR, RGS16, RGS2, RGS9, RHBDF1, RHOC, RHOQ, RIMKLA, RIMS3, RIN1, RIPK4, RIPOR1, RND1, RNF11, RNF150, RNF167, RNF185, RNF213, RNPEPL1, ROGDI, RORB, RPA3, RPP21, RPS6KA2, RPS6KA3, RREB1, RRP15, RRS1, RSPH3, RTL8B, RTL8C, RTN2, RUNX1T1, RUNX2, RXRG, RYR3, S100A1, S100A11, S1PR1, S1PR5, SALL1, SALL2, SALL4, SAMD12, SAMD8, SAR1A, SATB1, SCARB1, SCART1, SCD, SCHIP1, SCN1B, SDC3, SDC4, SEC14L2, SEC24A, SELENOW, SEM1, SEMA3B, SEMA4G, SEMA6B, SEMA7A, SENP3, SEPTIN3, SERF1A, SERF1B, SERPINA1, SERPINA3, SERPINE1, SESN3, SESTD1, SETD9, SF3B4, SFRP1, SGSH, SH3BP5, SHANK3, SHC2, SHF, SHLD1, SIPA1, SIPA1L2, SIRT6, SIX4, SKIC3, SLC12A7, SLC13A5, SLC14A1, SLC15A3, SLC16A2, SLC16A6, SLC1A3, SLC1A5, SLC22A17, SLC23A2, SLC25A22, SLC25A23, SLC25A4, SLC26A6, SLC27A1, SLC29A2, SLC29A4, SLC2A10, SLC2A12, SLC30A3, SLC38A3, SLC43A1, SLC44A2, SLC44A5, SLC45A2, SLC49A4, SLC4A11, SLC4A7, SLC5A12, SLC60A2, SLC67A1, SLC6A14, SLC6A9, SLC8B1, SLC9A8, SLFN5, SLIRP, SLIT2, SLITRK2, SLITRK4, SLITRK5, SLITRK6, SMAD3, SMAD7, SMAGP, SMARCA1, SMARCC2, SMCO4, SMIM14, SMNDC1, SMTNL1, SMURF2, SMYD5, SNAP25, SNAP91, SNED1, SNRNP27, SNRPB2, SNRPC, SNTA1, SNTB1, SNX24, SNX33, SNX9, SOD3, SORT1, SOWAHA, SOX15, SOX5, SOX6, SPATA33, SPEG, SPG11, SPHK1, SPHK2, SPINT1, SPON2, SPRY1, SPRYD3, SRCIN1, SREBF2, SRRM3, SS18L2, SSC5D, SSH1, SSH3, ST20-MTHFS, ST6GAL1, ST8SIA4, STAC2, STARD13, STARD4, STARD5, STAT3, STAU2, STBD1, STIM1, STING1, STK24, STK4, STOML1, STON1, STON2, STOX2, STRA6, STRADB, STRIP2, STX1A, SUCLG1, SULT1A1, SULT1B1, SURF2, SUSD2, SV2C, SWI5, SWSAP1, SYNC, SYNGAP1, SYNGR1, SYNPO, SYPL2, SYT3, TAB3, TAC1, TAF12, TAMALIN, TAMM41, TANC1, TANC2, TANGO2, TAPBP, TAS2R19, TBC1D14, TBC1D9, TBL1X, TBPL1, TCEAL9, TCF7, TCF7L1, TCF7L2, TCIRG1, TCN1, TCP11L2, TDG, TEAD2, TEFM, TENM1, TENT5C, TF, TFAP2B, TGM2, THBS3, THEM6, THSD4, TIMM17B, TIMM22, TIMP2, TLCD4, TLCD4-RWDD3, TLE2, TLNRD1, TLR1, TMA16, TMC6, TMED7-TICAM2, TMEM130, TMEM143, TMEM144, TMEM179, TMEM184C, TMEM200B, TMEM229B, TMEM25, TMEM250, TMEM255A, TMEM256, TMEM47, TMEM59L, TMEM63A, TMEM63B, TMEM64, TMEM65, TMEM74B, TMEM87B, TMPRSS15, TMPRSS5, TMSB10, TMSB4X, TMT1A, TMTC3, TNFAIP1, TNFAIP2, TNFRSF21, TNFRSF9, TNIK, TNKS2, TNNT1, TNS2, TOM1L1, TOM1L2, TOR2A, TOR3A, TOR4A, TOX2, TP53, TP53I11, TPCN1, TPCN2, TPD52L1, TPRKB, TPRN, TPST2, TRAF5, TRANK1, TRAPPC9, TREM1, TRIM2, TRIM46, TRIM51, TRIM66, TRIM7, TRIM9, TRIQK, TRMT1, TRPM3, TRPM8, TRPV4, TSHZ1, TSPAN11, TSPAN5, TSR2, TSSC4, TTC7A, TTC9, TTYH2, TUBA4A, TUBB3, TUBB4A, TUBG2, TUT1, TVP23A, TWIST2, TXNDC16, TXNIP, TXNL1, TXNL4B, TYRO3, UACA, UBA7, UBE2V2, UBXN11, UFD1, UFSP1, UGCG, UGP2, UGT2B7, UNG, UNKL, UPK3B, USO1, USP2, USP22, USP34, USP43, USP53, UTRN, UXT, VANGL2, VCL, VCX3A, VIT, VLDLR, VPS13C, VPS33A, VPS37D, VSIG10, VSIR, VWA1, VWF, WASL, WDR91, WHRN, WIPI1, WNK2, WNT8B, WWP1, WWTR1, XAF1, XAGE1B, XDH, XPR1, YPEL2, YPEL4, YPEL5, YRDC, ZBTB22, ZBTB25, ZBTB41, ZC3H6, ZCCHC10, ZCCHC24, ZCRB1, ZCWPW1, ZDHHC13, ZDHHC14, ZDHHC2, ZDHHC20, ZDHHC8, ZEB2, ZFAND1, ZFP36L1, ZFPM2, ZGLP1, ZKSCAN1, ZKSCAN8, ZMAT5, ZMYM2, ZNF23, ZNF273, ZNF337, ZNF362, ZNF414, ZNF425, ZNF467, ZNF469, ZNF511, ZNF512B, ZNF565, ZNF605, ZNF668, ZNF697, ZNF704, ZNG1A, ZNG1B, ZNG1F, ZRSR2, ZSCAN5A, ZSWIM4
